Gene lists read by software from the paper's tables and supplementary files (Rummagene). Names were converted to human gene symbols, whatever the organism studied; row order is not kept.

Genes (8): GAPDH, CBR1, GLRX5, PRDX1, PRDX6, TXNRD1, GLRX, B2M
Column: gkx635_supp.docx-1-Target
Caption: described (13). A detailed list of the siRNAs used can be found in the **Supplementary Materials and Methods**  Click here for additional data file

Genes (10): APEX1, HSP90AA1, ATM, CBR1, PNKP, PSMD13, XRCC1, TXNRD1, PSMA5, CARS1
Column: gkx635_supp.docx-2-Target
Caption: described (13). A detailed list of the siRNAs used can be found in the **Supplementary Materials and Methods**  Click here for additional data file

Genes (14): CDC37, EIF4A2, HSPA1A, CLPP, LONP1, ISG15, HSPA5, DNAJB11, DNAJC3, BAG3, ERP44, EIF2AK4, EIF2AK2, DNAJB4
Column: gkx635.nxml--Gene_name
Caption: consequences of this phenomenon. Sustained protein oxidation has been shown to affect protein turnover (**2**)  Proteins involved in the unfolded protein response and translation controlBAG3aCDC37DNAJB11DNAJB4DNAJC3EIF2AK2EIF2AK4EIF4A2aERP44HSPA1AHSPA5ISG15aLONP1CLPP

Paper: PMC5622344
